Paper: PMC9679141
Gene lists read by software from the paper's tables and supplementary files (Rummagene). Names were converted to human gene symbols, whatever the organism studied; row order is not kept.

Column: fgene-13-1009589.nxml--Gene
Caption: (rs3817685, p = 4.24 × 10−10), and ERAP2 (rs2303208, p = 7.50 × 10−10; **Table 3**)  Result of meta-analysisIFIH1CARD14GJB2NFKB1ERAP2
Genes (5): CARD14, ERAP2, GJB2, IFIH1, NFKB1
